Gene lists read by software from the paper's tables and supplementary files (Rummagene). Names were converted to human gene symbols, whatever the organism studied; row order is not kept.

Genes (9): ACVR1, UGDH, CFC1, NEXN, APC, LAMA4, TNNT2, ILK, TTN
Column: cvr098.nxml--Human_gene_name
Caption: Table **1**  Zebrafish cardiac mutants with related human diseaseCRYPTICALK2UGDHAPCTNNT2TTNILKLAMA4NEXNCHAP

Paper: PMC3125074
